Source: Rummagene, which extracts columns of genes from supplementary tables. Genes are given as human symbols even where the study used another organism, and not in the table's order.

Genes (19): RARS1, RNF41, SLC39A4, MSRB2, KLHL22, ABAT, ZBTB43, CYB5R2, STK32B, TAF12, BRCA2, ORC4, HIGD1A, CAMTA1, DZIP3, ZNF443, VRK3, PALS1, DAZAP2
Column: PPAR2010-729876.nxml--Gene_Symbol
Caption: of treatment [5]. However, we chose to analyze gene expression changes in A375(DRO) at 2**4**  Microarray Analysis of A375(DRO) cells after TZD/rexinoid combination treatment—2-fold down regulated with ROSI aloneORC4LTAF12ZNF443HIGD1ACYB5R2DAZAP2STK32BZBTB43CAMTA1HCG4BSCL2 /// HNRNPUL2SLC39A4DZIP3MSRB2KLHL22MPP5RNF41VRK3ABATBRCA2RARS

Genes (117): PTGS1, VCAM1, IFNA16, CYP1A2, NTRK2, CORO2B, G3BP1, CD58, H4C7, IGFBP5, OR10C1, TAS2R16, ART1, CYP2C9, CTNNA1, TM6SF1, FMOD, TACR1, KCNJ14, MYL4, RHEB, DAO, RPL27A, FEZ2, BLTP3B, PSG1, CSN2, ANGPTL4, MYO5C, SLC11A1, CYP2A6, CD248, SHANK2, TSC22D4, TCN2, OASL, MCL1, SET, EIF4B, MAP3K3, GP1BA, SLC28A3, CR1, PGK1, IL1B, FGFR2, GRSF1, PPP3CC, EIF5B, NRCAM, ERAP1, ZNF280A, CYP3A4, LTBP2, RAB2A, ST3GAL1, THBS1, MYL10, SPAM1, C6orf62, MTAP, CDH10, ALDH1B1, SPAG8, SMARCA2, AP3B2, BTNL3, FBRS, LDLR, RNF17, PLA2G5, TAAR2, ITGA3, MUC3A, ACRV1, TSKS, MYBPC1, AGTR1, PDLIM4, BGN, MPP3, GEM, SLCO3A1, ATP8B1, HR, TCTN2, KLF4, CAPN2, HECW1, NR1H3, RPL37A, PPFIBP1, HSP90B1, FOXO1, CNNM1, JUN, ATOSB, ABHD2, PSMB2, PSG6, TNP1, SCN10A, PDK4, TXN, ABCA1, SPTLC2, TIE1, PMEPA1, S100A2, AFF1, MPZL1, GBA3, DRD5, LY6G5C, PIK3CD, RPL38, INHBA
Column: 729876.f1.xls-ROSI_up_2-Gene_Symbol; 729876.f1.xls-ROSI_up_2-Gene_Symbol_1
Caption: Complete microarray data set of A375(DRO) after rexinoid, TZD and combination therapy for 24 hours using the Affymetrix GeneChip Human Genome U133A platform  Click here for additional data file

Genes (859): RPL22, NSD2, TUBG1, UQCRB, AGK, SLC47A1, EXOSC4, KDM4B, MRPS16, BNIP3, U2SURP, CUL2, LSM4, PEX2, VBP1, LSM14A, SLC1A4, ADH5, SLC35A1, IL1RAP, BCL2L1, BUB1, PDLIM3, RAD51C, PIGF, PIKFYVE, LSM5, FBXO5, GGH, PPM1B, NCAPG, RPF1, STAT1, CORO1C, CMTM6, SPCS2, DEPTOR, GHR, SMARCA4, RBM25, MTRR, MDFIC, CTBP2, LANCL1, CEP57, UBE2K, TFDP2, TTC3, CIRBP, H2AZ2, GSTA4, GALNT1, BCAS2, SLC25A15, DNPH1, HIRIP3, TPM1, KIF14, H1-0, DSCC1, ECI1, APOBEC3B, URI1, AURKA, DDX17, HSD17B12, IRX5, PRPF19, TCF7L2, TRAP1, PIN4, PATZ1, MRPS33, GTSE1, TRIM37, CDC37, PPP1R8, RO60, CDC42EP3, NUP62, POLR2E, SUMO3, LRRC40, PAIP1, PCNA, DLGAP5, EIF3D, DHRS7B, INTS14, UBE2D2, IFT81, ITM2B, TCFL5, CAMLG, CLNS1A, DBT, IDS, GRPEL1, NSMCE4A, WSB1, FOXO3, STARD7, INVS, SURF1, MACROH2A1, URB1, STXBP6, GCH1, EPM2AIP1, DDB2, SLC24A1, GALNT14, RRP15, UBE2L3, ACAT2, OGDHL, MRPS34, PHTF2, HEY2, ZBTB43, RETREG2, NOL3, SNX17, PDE6D, DERL1, RAD17, LPGAT1, NCAPH, HSPA13, SCARB2, CACYBP, PRPF6, RPN2, PHGDH, MCTS1, CAMTA1, OSGEPL1, DHRS7, MT1HL1, KLHL22, CEP76, KIF2C, INTS9, DDX24, PRMT5, PLK4, DHPS, PGK1, WEE1, RRAGD, PPM1D, EFNB3, ENPP1, UBAP2L, ARMC1, SYNM, PGRMC1, INPP4B, PPP3CA, ANTXR1, SLC30A9, ACOT9, NAGA, STIP1, IMP3, ZNF93, PAWR, BTBD2, PIK3R3, ZCCHC10, NDUFV1, RFC5, TMX2, TOP2A, COQ9, NUP93, NMI, RAP1GDS1, CENPA, RAB14, COX15, ZNF84, DSG2, AP1S2, PSMD10, ADA, ZNF395, BIRC5, TLE1, QTRT1, MTMR2, STEAP1, DUT, EIF2AK1, GNAI3, REV3L, LYN, MYB, TMEM41B, FIRRM, HSPA4, PCCB, SNRPA, USP39, TMX4, H2AX, AP5M1, TCEA1, PRC1, CDC6, KPNA3, MELTF, FABP7, TMEM106C, ATP1B1, UBL3, MRPL57, MRPL35, ZWINT, XPO1, DYRK1A, ANXA4, DXO, CEP170, PODXL, CLINT1, NOL8, HOXB7, NUP37, CDYL, ABCB7, GMPS, ARL3, ART3, GSS, ATG12, BBS4, GEMIN6, GOSR1, BCL2A1, PKNOX1, CYP20A1, ZNF443, ZFR, SMC4, TOPBP1, RFC3, TOMM70, GOLM1, HGF, PTPN11, SUB1, TSG101, PTBP1, FBXW2, TMPO, IPO7, PLSCR1, CEP55, RNF220, CST1, PRKAR2B, RECK, CYB5R2, CREB3, FYN, BTN3A2, RIPK4, SLC1A1, TNS3, DEK, SMNDC1, PAPOLA, KRIT1, VRK3, BFSP1, MPDZ, PECR, RACGAP1, CREM, MIEF1, FLOT1, DDX18, PRPF40A, DDX47, MYO6, MRM2, PPWD1, ANP32B, ANKRD46, BABAM1, CIT, SYT17, FH, SRSF7, DZIP3, WAPL, CDK4, SNRPD3, TFAM, CCNA2, ASAP2, SLC35E3, RAI14, LRPPRC, LMBRD1, HSPE1, PLOD2, MAPK1IP1L, PAM, NFATC2IP, RAB2A, TFAP2A, GATB, MYCBP2, GSPT1, XRCC4, RITA1, ATP6V1E1, MRTO4, MAP2K5, TRAF3IP2, RAD1, GPSM2, PSMB8, HEMK2, CSE1L, ASMTL, ZWILCH, CENPN, RFC1, PALS1, HAPLN1, SLC29A1, UTP14A, CEP63, MCM10, MNS1, RABGGTB, SCPEP1, EIF4ENIF1, ZNRD2, PRPF4, SEC23B, RPUSD2, PPP4C, ARHGAP6, GABPB2, NKTR, FZD5, HNRNPAB, NUDT1, FEN1, MTG1, WDR59, RPA1, CBFB, TNKS2, CLOCK, ZEB1, TSC2, HACD3, ADD3, COPS2, PDCD4, ATAD2, GMDS, MAP9, CADM1, TMEM97, ASPM, TSN, WDR41, BUB1B, GSN, BABAM2, NME7, PBK, PSMC5, PPIG, BTBD1, TRIM23, HEY1, CDC5L, MAPK6, PSMA7, CFAP20, PSMC2, BRCA2, ALDH7A1, REEP1, GLG1, MSH6, PLCB1, FJX1, PELI2, MBD4, TRMT1L, AKAP7, RAD51AP1, CSTF2T, WBP11, ATMIN, ATF1, SMARCA2, CLTB, WLS, DGUOK, RMI1, POT1, YES1, RNF13, GTF2H1, PICALM, TOMM22, SDHC, CDK8, LACTB2, FAM111A, SEC23IP, ASPH, DHX8, HNRNPA3, SNX2, HMGB2, KLHDC3, GAPVD1, CSGALNACT1, SHMT1, GYG1, EYA1, COPA, HMMR, CAPN3, UCHL5, PPCS, RAPGEF2, EPRS1, NCAPD2, NPAT, TBCB, RPA2, CIAO1, EXOSC7, CRELD2, SERBP1, ALDH5A1, DCXR, PIGC, RBM22, USP48, RLIG1, MOAP1, ATR, DHFR, RNF41, FXR1, MT1X, FOXM1, DDX50, ASAP1, RAB11FIP2, AGA, TIPRL, CENPE, MGAT2, CDC45, NUP98, B9D1, RAPGEF5, BICRAL, IL12RB2, VDR, RRM2, SGCD, APP, LAMA4, MAP3K4, CUL5, QKI, KIFAP3, PCLAF, TRIM14, HEBP1, COIL, INPP5F, RAD54B, ZDHHC11, CA12, NUCB1, KRCC1, ECPAS, CAND1, CETN3, BIN1, KIF1B, MTHFD2, HLA-DPA1, ENSA, RNASEH2A, SKP2, OARD1, MCAT, SF3A1, ARRB1, IFT25, POP5, PIK3CA, C2CD5, NUDT21, TCEAL4, FOXJ3, FBL, RRM1, DHX9, NET1, SPATA6, MSRB1, NEK9, SLC35A3, NDC80, PALLD, IARS1, PRUNE1, ZC3H13, RASGRP1, DCP2, USP18, HMGN1, DMAC2L, EMC1, FOLH1, ATP5MG, STON1, PDHB, FGF13, KLHL27, MCM5, INSIG2, GPR37, ITFG1, POLR1G, DEGS1, NAB1, IFT122, DSN1, KIZ, YY1, FARSA, NUP85, PCTP, ZC3H14, CCNF, POLR2I, NCAPG2, EMC9, TUSC3, RBM10, GPM6B, RAB27A, PSMA3, EED, RXYLT1, APPBP2, PNN, SNRPF, SLC39A4, DTL, RPA3, ST7, GEMIN4, NAP1L1, GOLGA4, KHDRBS1, PAFAH1B1, PMPCB, EBAG9, RPIA, USP14, TAPBPL, POLA2, RABGAP1, HUS1, LIMCH1, TRRAP, ZC3H15, NCBP1, ASNS, NPTX2, GINS1, SNAP23, CD47, PEX1, HMGN3, PITRM1, THAP10, TTK, SERP1, USP1, KIF18B, JTB, RNF130, NUSAP1, PLPP3, GAD1, KLHL23, MRPL4, DDR2, SV2A, PAAF1, MITF, MCM4, AKAP1, PRKCZ, BLVRA, ADSL, CHMP5, ADI1, STAG1, UBXN4, GRK5, ZIC1, TEAD4, ZNF148, CREB1, ST8SIA1, DNAJC2, RNF113A, PREPL, PSIP1, PYGO1, QPCT, HACD1, TMCO1, KLHL7, TMEM106B, CDK5, SIDT2, TOR1AIP1, BUB3, PHLDA1, CXADR, PPA1, POGK, MAFB, CCNE2, ETV5, CYFIP2, ZNF292, SAMD4A, NELFE, SLC39A6, NUP155, NEDD9, ZBTB18, RIOK3, CLPTM1, UBE3A, PDLIM5, PPIH, OAT, CD2BP2, CHAF1A, WDHD1, COMMD8, VPS26A, RAB38, ELOVL6, NAE1, SKIC3, NASP, RCHY1, SWAP70, RPS6KA5, ABAT, STK32B, PDS5A, PUM1, GALNT7, CDC25A, CSNK2A1, MREG, HS2ST1, PLCB4, FKTN, CENPM, PANK2, BRAP, PLSCR4, TFAP2B, NETO2, ESRP1, GNB5, MTCH2, LPCAT4, QRSL1, HIGD1A, KIF15, TSPAN3, INTS7, TBC1D31, PSMD4, CBX5, FEZ2, GGNBP2, ODC1, MAGOH, NXN, SP100, VEZF1, STX7, RAD23A, TAF5, HP1BP3, SHCBP1, ARID1A, ABCD3, POLE2, FAM149B1, SLC7A11, CHEK1, MYLIP, LPL, ZNF227, TFRC, TRAPPC2L, XYLT1, PAICS, PRPSAP2, RUVBL1, SOX4, MPHOSPH8, HK2, CPSF6, DDX23, PSAT1, TNFRSF21, WASHC3, CENPU, MMUT, TDP2, LEF1, STYXL1, SACM1L, SP3, NEMP1, SSX2IP, CYRIB, N4BP1, XRCC5, MUC7, PKP4, MTIF2, IVNS1ABP, CASP6, BCHE, GLRX5, CYBRD1, EXOSC2, KCNMA1, PTCD2, FANCI, UBP1, CRIPT, BARD1, PIGK, KIF2A, GOLPH3L, SASH1, BNIP1, SMC2, ST3GAL6, NR3C1, GALNT12, MSRB2, MT1F, SMARCD2, PPIE, IFIH1, HNRNPH3, VCAN, RAB3GAP2, DNAJC6, ISG20L2, PEF1, KIF23, GJB1, TUBGCP3, PSMA2, GINS2, IRF2, NTAQ1, METTL13, TAF12, TERT, CUL4B, CELF2, CEP68, KDM4D, UGT8, TUBD1, POLA1, BAX, BRWD1, CYP27A1, BFAR, TMEM14A, EPS8, MRE11, MECR, NELFA, SH3YL1, MELK, SLC35A5, SKA1, NPRL2, SNX4, SMPDL3A, VRK1, RBM15, KATNB1, PDE4B, ORC4, MCM7, KIF18A, LARP4, RARS1, PPAT, TSFM, PRIM1, ALDH6A1, UTP6, RNF167, RBBP8, RFC4, DCUN1D4, FBXO21, ARHGDIA, DLG1, PPP1R7, ERG28, PLK1, RNF141, PARVB, MXI1, PSMC3, PCYOX1, NAT10, PMAIP1, MCM2, SOHLH2, LAMP2, MLST8, COMMD4, SPDL1, SYNCRIP, SEH1L, TMEM33, DAZAP2
Column: 729876.f1.xls-ROSI_down_2-Gene_Symbol; 729876.f1.xls-ROSI_down_2-Gene_Symbol_1
Caption: Complete microarray data set of A375(DRO) after rexinoid, TZD and combination therapy for 24 hours using the Affymetrix GeneChip Human Genome U133A platform  Click here for additional data file

Genes (153): TIMP3, NEUROD2, NRCAM, PSMB2, HSP90B1, HMGA1, MCL1, AKAP12, FYB1, EFNB2, MTAP, IL1B, TAAR2, HECW1, TBXA2R, SHANK2, GBA3, LAMA4, TSKS, ATOSB, SLC28A3, MPZ, PDLIM4, MINDY2, TIE1, THBS1, GGT1, GDNF, BTNL3, RNF17, RPL27A, MPZL1, ACRV1, PPP3CC, NR1H3, GLRX3, ABCA1, ART1, INHBA, ZNF552, MYCN, MAP3K3, TNK1, ELOVL4, EIF4B, JUN, CD248, CYP2A6, SQSTM1, ERAP1, TRPV4, TCTN2, FMOD, CNNM1, MPP3, SPAG8, SET, LIF, PLS1, PDK4, CD58, TM6SF1, BGN, NTRK2, AGTR1, ZNF287, PPFIBP1, KLK1, GNE, TNP1, ABHD2, GRSF1, GP1BA, CYP3A4, ATP8B1, CTNNA1, PEG3, COL5A2, TXN, RAB2A, CTSL, PNO1, SPTLC2, FEZ2, SEC24D, SLC11A1, TACR1, COL6A2, PDE2A, PGK1, RPL37A, CYP2C9, MYBPC1, RHEB, ANGPTL4, MYL4, CAPN2, GPC1, FOXO1, KCNJ10, APOE, APOC1, MYO5C, AP3B2, LDLR, SPAM1, NDRG4, PSG1, FBRS, PSG6, GABRR2, G3BP1, RPL38, EIF5B, EGR1, DRD5, LCN2, BLTP3B, C6orf62, SMARCA2, S100A2, DAO, SCN10A, PTGS1, CPA4, KLF4, PPP1R8, ITGA3, AFF1, CSN2, RARA, FGFR2, CYP1A2, CR1, PMEPA1, OASL, ZYX, SLC22A4, CDH10, GEM, CORO2B, TNFRSF12A, ALDH1B1, TAS2R16, IFNA16, PRSS22, ST3GAL1, H4C7, DAG1, GGTLC1, PHACTR1, OR10C1, PLA2G5
Column: 729876.f1.xls-combo_up_2-Gene_Symbol; 729876.f1.xls-combo_up_2-Gene_Symbol_1
Caption: Complete microarray data set of A375(DRO) after rexinoid, TZD and combination therapy for 24 hours using the Affymetrix GeneChip Human Genome U133A platform  Click here for additional data file

Genes (887): PKNOX1, ZFAND1, URI1, B9D1, TOP2A, TRIM37, XPO1, ASXL2, TOPBP1, HP1BP3, NPRL2, TRAPPC2L, POLA1, SPDL1, IFIH1, BTN3A2, USP1, SMC4, LMBRD1, ATR, NETO2, PTTG1, GYG1, SHMT2, REEP1, CFAP20, EPM2AIP1, ZC3H14, QKI, ABAT, NFYB, STX16, DXO, GLG1, TARBP1, RAD17, PLPP3, MREG, TTC27, SFXN3, ZMPSTE24, DSN1, RPS21, MEOX2, ZIC1, NME7, PTPN11, PIGK, RAPGEF5, KIF18A, PCNA, VEZF1, GABRA5, PMPCB, CAND1, SHCBP1, EED, MCM7, EIF2S3, ZBTB18, INTS9, AGA, TTC4, KNTC1, POLR3K, LEPROT, CYFIP2, TTC3, CCT2, APP, SOX4, WDHD1, BICRAL, NDUFV1, RRAGD, ZC3H15, MT1F, PNN, GCH1, ITPRID2, DEPTOR, UBE2D2, DEK, CCT6A, PHB1, TMX4, RAPGEF2, BTBD1, LSM4, PECR, MLST8, H2AX, UBAP2L, PLCB4, MTHFD2, HEY1, KLHL23, PMP22, DCAF10, TPM1, PLS3, CTBP2, RFC1, SLC30A9, DBT, RBBP8, LACTB2, TTK, RNASET2, AP4M1, ORC4, CMTM6, CHEK1, USP13, METTL13, PLCXD1, PELI2, SORL1, ATF1, PSIP1, GHR, NFKBIA, PAICS, PRUNE1, CASP6, NOL11, HEBP1, CLTB, ATIC, CENPE, INSIG2, ALDH5A1, BNIP3, TIAL1, NUDT1, EXOSC7, SLC25A40, COIL, TBC1D31, CYP27A1, KIFAP3, NCBP1, INPP4B, ACACA, PATZ1, LIMCH1, POLE2, USP39, UBXN4, CIT, MYCBP2, ACSS3, SYNM, GALNT1, POLR2E, TFDP2, ECI1, STAT1, PCTP, ELOVL6, MCM10, BFSP1, ADSL, QPCT, HSD17B12, IDS, FXR1, DDX24, PTER, TNFRSF21, LEF1, TERT, SACM1L, ING1, ATMIN, HK2, GOLPH3L, HOXB7, SAMD4A, COQ9, PDLIM5, MCM5, ZBTB43, ALDH6A1, RAD23A, ERG28, SNX5, ACOT9, ZCCHC10, CHAF1B, NCAPD2, TRIM23, TMEM50A, VPS26A, SCARB2, XRCC4, SV2A, IFT122, MAFB, GMDS, LRPPRC, PSMA7, MNS1, EFHC1, CDC6, TSPAN3, TUBD1, UBP1, CEP68, PTCD2, SNX17, GSS, POLA2, NPAT, TFAM, CENPU, DHX9, TOR1AIP1, PRIM1, PIGC, FIRRM, SLC47A1, KIF23, CDC42EP3, VCAN, RAD51, ZWINT, SWAP70, RBBP4, ADA, TMEM106B, CLNS1A, RPA2, COMMD8, KATNB1, SLC50A1, SRSF7, GPM6B, RPUSD2, NUP37, TMEM80, PKP4, ARID1A, MYLIP, PAWR, SLC1A4, CHAF1A, HIRIP3, N4BP1, HMMR, PIKFYVE, BTN3A3, GPSM2, HMGB1, TOMM70, DNAJC2, DYRK1A, TCF7L2, MSH6, RNF113A, HMGXB4, RXYLT1, PDCD4, NXN, CCNF, SIDT2, GPHN, KIF1B, CLINT1, HEY2, WEE1, PDS5A, USP14, H2AZ2, ASPM, ZNF443, DMAC2L, RITA1, EPHA3, CENPF, GALNT7, PSMC3, KPNA3, TRAP1, NOL3, TPP2, NPTX2, MMUT, SMARCA4, SURF1, SYNCRIP, NELFE, MRPS33, GMNN, LIMS1, FOXD1, SLC29A1, TUBG1, SGCD, DNAJC6, AP5M1, TIPRL, KIF15, HMGN3, PCYOX1, STIP1, ADI1, COMMD4, DDB2, CNOT4, DDR2, TNS3, RACGAP1, AKAP1, IFT25, PARP2, DLGAP5, C2CD5, BBS4, CDK4, SNRPA, NCAPH, HNRNPA3, HGF, ATAD2, POLR2I, GALNT14, FOXM1, ASNS, FANCI, LRRC40, MT1X, PAM, BABAM1, CBFB, TCEAL4, TBCB, UBE2L3, FJX1, IARS1, MELTF, CBX5, CA12, EIF3D, NET1, PSMD4, PLOD2, RBM15, TNFRSF11B, DNAJC15, OGDHL, HACD1, SDC2, ABCB7, RAB5A, NAP1L1, TAPBPL, BRCA2, KIF2C, PAIP1, FEN1, TDP2, HLA-DPA1, PDHB, TMEM97, NAGA, CEP57, FPGT, PHYH, ODC1, NUDT21, SMC2, BUB1, CEP76, U2SURP, UQCRB, EMC9, FAM111A, NMI, WAPL, FOXO3, EMC1, RLIG1, BABAM2, MTHFD1, FABP7, RMI1, CIRBP, EID1, PLK1, TOMM20, EGFR, CREM, ISG20L2, ARRB1, TTF1, SP3, PCYOX1L, PCCB, GSTA4, LPL, ZNRD2, PHTF2, FAM216A, NPM1, H1-0, TMEM106C, SUPT16H, DTL, CUL5, STEAP1, MRPL4, CDK5, OSGEPL1, MACROH2A1, PRPF6, ETFB, IPO7, DLC1, AURKA, HTRA1, HJURP, ACAT2, SMARCA2, CACYBP, SLC39A6, PRPF40A, MMP16, ITM2B, CHMP4A, PAFAH1B1, PSMC2, DEGS1, EXOSC2, IFITM1, PLCB1, CYRIB, PPIE, RECK, ADAMTS1, SUMO3, KRAS, OARD1, OAT, PHGDH, MELK, MRPS16, HIGD1A, COX15, YES1, RNASEH2A, GRK5, GMPS, SERBP1, MSRB1, FBL, SOBP, TFAP2B, ZC3H13, PPIH, PIN4, NAB1, LSM3, PSME3IP1, PUM1, PPAT, EXOSC4, PANK2, HEXA, ADH5, ASPH, VTI1B, ATP2B1, SNRPD3, SKA1, ZNF395, SPATA6, CEP55, PGRMC1, RRM2, PSMB8, DLG1, CSTF2T, RPF1, RAD54B, XYLT1, NUP62, DHFR, NUP85, MRPL57, PAAF1, NEK9, SPCS2, NCAPG, UNG, SMNDC1, EIF2AK1, SRSF1, CCDC91, SETD2, MRPS34, CADM1, ST8SIA1, FAM149B1, NUP155, TAF5, DPM3, SDHC, DCPS, CELF2, GINS2, PRMT5, SLC35A1, SKP2, ARHGAP12, UTP6, FBXO5, KIZ, PPP4C, INTS7, HNRNPH3, PPP3CA, ANP32B, NAT10, MIEF1, POLR1C, EXOSC8, NUP93, RIPK4, PPM1D, REV3L, RRM1, TBC1D5, PIK3R3, PDE6D, TNC, PPWD1, KRCC1, MCAT, CIAO1, MRPS18B, RARS1, IFI16, PMAIP1, RFC4, ART3, IL1RAP, PALS1, SLC35E3, SDHA, TOMM22, MYO6, PIK3CA, GTSE1, TRRAP, ZNF292, PRPSAP2, RAD50, ANAPC1, FSD1, HAPLN1, MXI1, EHD1, TEAD4, FEZ2, NUP133, RNF141, CPSF6, CD47, FARSA, TMEM33, RAD51C, ADD3, GINS1, PALLD, MAP2K5, RBM10, SUB1, RPA3, RBM22, SYT17, POT1, CCNA2, BCHE, RAB2A, DNPH1, RBM4, USP48, MSRB2, NDC80, CXADR, POLD3, HMGB2, EIF4ENIF1, LTA4H, MTMR2, GAD1, UCHL5, LANCL1, MCM2, CYP20A1, FZD5, RAP1GDS1, CDC45, EBAG9, ARHGAP6, OPN3, UTP14A, NSD2, STON1, IRX5, MTRR, IVNS1ABP, DDX17, ASAP2, BCL2A1, VDR, GGH, DSG2, PITRM1, NCAPG2, PPM1B, XRCC5, MTIF2, RRP1B, KIF18B, TMEM158, BNIP1, MKKS, MICALL1, LPGAT1, OGT, WBP11, NR3C1, PLSCR4, COPS2, CEP63, BUB1B, CYBRD1, PRPF4, CARHSP1, MAP9, EPRS1, NUP98, GNB5, COQ8A, DGUOK, PRKAR2B, PPIG, CUL2, PPP1R7, ZWILCH, GEMIN6, SLC26A2, TCEA1, CSNK2A1, TMX2, PIGF, NIT2, TMPO, ABCD3, CSE1L, CREB1, DCXR, HEMK2, MDFIC, MAPK3, CDYL, TSEN2, NOL8, LPCAT4, MED1, NELFA, TBXAS1, QRSL1, RNF220, MPDZ, PEF1, ZNF84, RPS6KA5, GABPB2, KCNS3, SMPDL3A, MYB, ANXA4, KHDRBS1, CSGALNACT1, CYB5R2, PEX1, TMEM14A, WLS, RNF41, SMC6, TLE1, PARVB, DERL1, BLVRA, TSFM, PODXL, FKTN, RAD51AP1, GDI2, RFC5, MED6, GPN1, MEPCE, CUL4B, CENPM, KDM4B, MPPED2, TUBGCP3, ST3GAL6, C17orf75, SH3YL1, ANXA11, GAS7, ST6GAL1, SHMT1, DZIP3, BCL2L1, APOBEC3B, PSMA2, NASP, MCM4, GEMIN4, INTS8, TAF12, SEH1L, SLC1A1, TCFL5, NEMP1, CDC25A, SOHLH2, MAGOH, ASMTL, RAB11FIP2, BAX, FGF13, TFAP2A, KLHDC3, DDX50, RAI14, NEDD9, ACAT1, CDK8, ST7, CRIPT, MTCH2, PCLAF, YY1, NFATC2IP, HS2ST1, DDX23, RAD1, SERP1, GATB, TUSC3, BARD1, NSMCE4A, IL11RA, DCUN1D4, ASB9, KDM4D, FERMT1, CAMTA1, SMYD2, UBL3, BCAS2, DHPS, RETREG2, NDUFS3, AASDHPPT, ENPP1, EYA1, GTF2H1, CDC37, GLRX5, ING3, SASH1, MAPK1IP1L, WRAP73, PRPF19, SLC7A11, DUT, KIF2A, CENPA, MTG1, HNRNPAB, MRTO4, ATP1B1, TRMT1L, VRK3, PPA1, QTRT1, BIRC5, KLHL22, PBK, RBM25, BUB3, CDKN3, PDLIM3, UBE3A, MT1HL1, LRRC14, GRPEL1, FOXJ3, SLC35A3, RASGRP1, GOSR1, DSCC1, FYN, SEMA3C, RNF13, ATG12, RPL22, HADH, CCNE2, FBXO21, INTS12, TPX2, LSM5, GALK2, PRC1, ANKRD46, EFNB3, PLA1A, RRP15, ARMC1, RABGAP1L, SLC24A1, CETN3, CAMLG, RUVBL1, SLC25A15, ASAP1, STX7, TRIM14, SMARCD2, GSN, DHRS7B, GOLM1, SHQ1, PLK4, WASHC3, ZEB1, PSAT1, LRPAP1, PDE4B, SNRPF, CNN3, BIN1, FBXW2, VBP1, KIF14, THAP10, RUVBL2, MECR, LSM14A, POP5, PAPOLA, TSN, CDC5L, ESRP1, HSPE1, RABGAP1, IMP3, SGK1, WDR59, RPA1, DDX18, GJB1, GGNBP2, CTTN, KCNMA1, STK32B, STARD7, ANTXR1, NUSAP1, VRK1, RPIA, MGAT2, PICALM, ADPRM, PPP1R12A, ALDH7A1, RFC3, TNKS2
Column: 729876.f1.xls-combo_down_2-Gene_Symbol; 729876.f1.xls-combo_down_2-Gene_Symbol_1
Caption: Complete microarray data set of A375(DRO) after rexinoid, TZD and combination therapy for 24 hours using the Affymetrix GeneChip Human Genome U133A platform  Click here for additional data file

Paper: PMC2763133
